Source: Rummagene, which extracts columns of genes from supplementary tables. Genes are given as human symbols even where the study used another organism, and not in the table's order.

Genes (16): ANKRD11, CCND2, CHD2, CTCF, CTNNB1, EP300, GNAS, KDM2B, KMT2B, KMT2C, MAP4K4, NSD2, PLAG1, SETD1A, TRRAP, VEGFA
Column: v1.xml-TABLE_1-Gene

Paper: PMC13786421
